Paper: PMC11410632
Source: Rummagene, which extracts columns of genes from supplementary tables. Genes are given as human symbols even where the study used another organism, and not in the table's order.

Column: fgene-15-1440971.nxml-TABLE_5-Mutated_gene
Genes (5): EPCAM, MLH1, MSH2, MSH6, PMS2
